Paper: PMC11326636
Gene lists read by software from the paper's tables and supplementary files (Rummagene). Names were converted to human gene symbols, whatever the organism studied; row order is not kept.

Column: pone.0308976.s008.xlsx-Sheet_8_Differentially_express-C_vs_RIS
Genes (31): C2CD3, CFAP54, CLU, COL4A2, COL6A2, CSF1R, DDI2, DPP6, FAT2, FEN1, GGA1, IRS2, ITIH2, JPH1, KANSL1L, KDM3A, KRT10, MLF1, NOMO1, PDZD8, PRDX2, RP1L1, SCN2A, SLC25A20, SNAP23, SPZ1, SYN2, TENM2, TEX15, USP19, WASHC5

Column: pone.0308976.s008.xlsx-Sheet_8_Differentially_express-RIS_vs_Q3
Genes (9): ADAMTSL4, CCDC171, CLU, DPP6, IRAG1, NOMO1, SCN2A, SLC25A20, TENM2

Column: pone.0308976.s008.xlsx-Sheet_8_Differentially_express-C_vs_Q3
Genes (8): C2CD3, IRAG1, ITIH2, PRDX2, SLC25A20, TEX15, WASHC5, ZNF367
